Paper: PMC7503099
Gene lists read by software from the paper's tables and supplementary files (Rummagene). Names were converted to human gene symbols, whatever the organism studied; row order is not kept.

Column: CPR-53-e12881-s008.docx-0-Gene
Caption: Supplementary Material  Click here for additional data file
Genes (6): CORIN, EGFR, EREG, GAPDH, NOX4, PROM1
